Paper: PMC10966125
Gene lists read by software from the paper's tables and supplementary files (Rummagene). Names were converted to human gene symbols, whatever the organism studied; row order is not kept.

Column: fcvm-11-1356152.nxml-Table_1-Target
Genes (9): HMGB1, NLRP3, MFN1, IRS1, PDCD4, ABCA1, SMAD4, RPS6KB1, PTEN
